Paper: PMC4698937
Source: Rummagene, which extracts columns of genes from supplementary tables. Genes are given as human symbols even where the study used another organism, and not in the table's order.

Column: 8539057.f1.xlsx-Suppl_1-Gene_information
Caption: Supplementary table 1: Gene information, primer sequences and normalized log(2) transformed fold changes (FC) for the High-Throughput QPCR
Genes (72): ADAM10 ADAM17 ADIPOQ ADIPOR1 ADIPOR2 ADM APOA1 AQP7 C1QTNF3 C3 CCL2 CCL20 CCL3L1 CCL5 CCR7 CD40 CLU CRP CSF2 CXCL16 CXCL8 DGAT2 ELOVL4 ETS1 FAS FCGR1A GZMB IFNG IKBKB IL10 IL12A IL12B IL13RA2 IL18 IL1A IL1B IL1R1 IL33 IL4 IL5 IL6 INSIG1 IRS1 IRX3 LEP MGP NAMPT PECR PIAS3 PNPLA3 PON1 PPARG PRKG1 RBP4 RDH5 RPL4 SERPINE2 SIRT1 SLC16A1 SMPDL3A SPP1 SREBF1 STAT6 TBP TIPE2 TLR1 TLR2 TLR4 TNF TNFAIP3 TNFAIP8 TNFSF13B
